Paper: PMC11457210
Gene lists read by software from the paper's tables and supplementary files (Rummagene). Names were converted to human gene symbols, whatever the organism studied; row order is not kept.

Column: HSR2-7-e70115.nxml-Table_1-MCC
Genes (10): UBE2U, USP44, MAP1LC3C, UCHL1, TRIM54, USP26, USP2, USP43, USP6, TRIM71

Column: HSR2-7-e70115.nxml-Table_1-MNC
Genes (10): USP44, USP2, TRIM71, USP43, USP6, USP26, MAP1LC3C, CFAP52, UCHL1, UBE2U

Column: HSR2-7-e70115.nxml-Table_1-Degree; HSR2-7-e70115.nxml-Table_1-EPC; HSR2-7-e70115.nxml-Table_1-Closeness
Genes (10): CDC20B, MAP1LC3C, UCHL1, USP43, TRIM54, UBE2U, USP44, USP2, USP26, USP6
